Paper: PMC13719633
Source: Rummagene, which extracts columns of genes from supplementary tables. Genes are given as human symbols even where the study used another organism, and not in the table's order.

Column: v1.xml-Table_2-Gene1; v1.xml-Table_3-Gene1; v1.xml-Table_4-Gene1
Genes (16): ACE AGT AGTR2 AQP1 AQP11 AQP2 AQP3 AQP4 AQP5 ATP1B1 CLDN15 CLDN2 MCAT MTR OCLN REN

Column: Table1.docx-0-Gene; Table2.docx-0-Gene; Table3.docx-0-Gene
Genes (15): ACE AGT AGTR2 AQP1 AQP11 AQP2 AQP3 AQP5 ATP1B1 CLDN15 CLDN2 MCAT MTR OCLN REN
